Paper: PMC13594312 (part 2 of 2)
Source: Rummagene, which extracts columns of genes from supplementary tables. Genes are given as human symbols even where the study used another organism, and not in the table's order.

Column: 42003_2026_10460_MOESM4_ESM.xlsx-Supplementary_Data_12-Unnamed_5
Genes (199): ACTB, AKR7A2, ASF1B, ATP5IF1, ATP5MC2, ATP5ME, ATP5MF, ATP5MG, ATP5PD, AURKB, BEX3, BIRC5, CALM2, CCNA2, CCNB1, CCNB2, CDCA3, CDCA4, CDK1, CDKN3, CENPH, CENPK, CENPM, CENPN, CENPU, CENPW, CENPX, CKS1B, CKS2, COX7C, COX8A, COXFA4, CSRP2, DBI, DNAJC9, DUT, DYNC2I2, EEF1G, ETFB, FAU, FTH1, GAPDH, GCHFR, GGCT, GSTO1, GSTP1, H2AX, H2AZ1, H3-3A, HINT1, HINT2, HMGB1, HMGB2, HMGN1, HMGN2, HNRNPA1, HSPE1, LDHA, LDHB, LMNB1, LSM3, LSM4, MAD2L1, MCM7, MIF, MND1, MT2A, NDUFA6, NDUFB2, NDUFS5, NUSAP1, PA2G4, PAGE4, PBK, PCLAF, PCNA, PFN1, PHLDA2, POLR2L, PPIA, PRDX2, PSME1, PSME2, PSRC1, PTMA, PTTG1, RACK1, RAD51AP1, RAN, RANBP1, RFC2, RPA2, RPA3, RPL10, RPL10A, RPL11, RPL12, RPL13, RPL13A, RPL14, RPL15, RPL17, RPL18, RPL18A, RPL19, RPL21, RPL22, RPL23, RPL23A, RPL24, RPL26, RPL27, RPL27A, RPL28, RPL29, RPL3, RPL30, RPL31, RPL32, RPL34, RPL35, RPL35A, RPL36, RPL36A, RPL37, RPL37A, RPL38, RPL39, RPL4, RPL41, RPL5, RPL6, RPL7, RPL7A, RPL8, RPL9, RPLP0, RPLP1, RPLP2, RPS10, RPS12, RPS13, RPS14, RPS15, RPS15A, RPS16, RPS17, RPS18, RPS19, RPS2, RPS20, RPS21, RPS23, RPS24, RPS25, RPS26, RPS27, RPS27A, RPS28, RPS29, RPS3, RPS3A, RPS4X, RPS5, RPS6, RPS7, RPS8, RPS9, RPSA, S100A11, SERF2, SIVA1, SLIRP, SNRPD1, SNRPD2, SNRPE, SNRPG, SPC25, SRP9, STMN1, TK1, TMA7, TMSB10, TPI1, TUBA1B, TUBB, TUBB4B, TYMS, UBA52, UBB, UBE2C, UBE2T, UQCR10, UQCRQ, VGLL1, XAGE3, YBX1, YWHAH, ZWINT

Column: 42003_2026_10460_MOESM4_ESM.xlsx-Supplementary_Data_12-Unnamed_6
Genes (188): AASS, ABCA1, ACSS1, ADAMTS6, ADAMTSL4, ADGRG1, ADRB1, AFF4, AGL, AKAP9, ANK3, ANKH, APLP2, APP, ARGLU1, ARHGAP23, ARHGAP24, ARID1B, ARID3A, ASH1L, ATRX, BCAM, BRD4, BRWD1, BSG, CCDC186, CCNL1, CD46, CDH1, CDKN1C, CEMIP2, CHD2, CMYA5, COLEC12, CRIM1, CRYBG1, CSF3R, CTNND1, CTSC, CUX1, DAG1, DDB1, DDX17, DLG1, DLG5, DNMT1, DOCK8, DPP4, DSC2, DSC3, DSP, ECHDC2, EGFR, EGR1, EML4, ERICH1, EXTL2, F5, FAM184A, FBLN1, FBN1, FBN2, FOS, FOSB, FOXO4, FOXP1, FRMD4A, FSTL1, FUS, GLG1, GNAS, GOLGB1, GPBP1, GRAMD2A, GRHL1, GTF2I, HMGN3, HOOK2, IGF2, IL6ST, ITGA6, ITGB4, ITGB5, ITIH5, JUN, JUND, KANK1, KDM5B, KTN1, LAMA5, LAMB1, LAMC1, LGR4, LGR5, LMBRD1, LRP1, LRP5, MBNL3, MDM4, MEST, MET, MME, MMP14, MPHOSPH8, MSI2, MT-ATP6, MT-CO1, MT-CO2, MT-CO3, MT-CYB, MT-ND1, MT-ND2, MT-ND3, MT-ND4, MT-ND4L, MT-ND5, MT-ND6, MYH10, MYOF, MYORG, N4BP2L2, NCOA3, NF1, NFAT5, NFE2L3, NHLRC3, NIBAN2, NKTR, NRK, NRP2, OLR1, PBX1, PDE4DIP, PEG10, PEG3, PGAP1, PHF14, PNISR, POLR2J3, PSAP, PTPN14, RASA1, RBM39, RERE, RICTOR, RRBP1, RSRP1, SEMA6A, SERF2, SF1, SIGLEC6, SLC22A11, SLC26A2, SLC40A1, SLC43A2, SLC60A2, SMARCA2, SON, SRSF5, SSBP3, SYNE2, SYT7, TAF1D, TBL1X, TCAF1, TCEAL9, TENM3, TFDP2, TFRC, TGM2, TIMP3, TINAGL1, TLE4, TMEM150C, TMT1A, TNRC18, TRA2A, TRIM33, TRIM56, TUT4, UBE2H, USP25, UTRN, WSB1, YAP1, ZNF518A, ZNF638, ZNF83

Column: 42003_2026_10460_MOESM4_ESM.xlsx-Supplementary_Data_12-Unnamed_7
Genes (195): AAK1, ABHD5, AKAP9, ALAS1, ANXA1, AP2A1, APLP2, APMAP, APP, ARG2, ARHGAP18, ARHGAP24, ARID3A, ARID5B, ARL4A, ATG9B, ATP10D, ATP6V0C, ATP6V1G1, B3GNT5, BACE2, BRAF, BTG1, BTG3, BZW2, C1orf115, CCNDBP1, CCR7, CD55, CD63, CDKN1C, CDYL, CEBPA, CEBPB, CGA, CLIP1, CMAS, COBLL1, CPEB4, CPM, CRYBG1, CSF3R, CSNK1A1, CYP11A1, CYP19A1, DAB2, DDX5, DHRS9, DHX36, DNAJB9, DSP, EIF1, EIF4G2, ENG, EPAS1, EPHB4, EPS8L1, ERC1, ERVFRD-1, ERVW-1, ESRRG, EZR, FAM13A, FAM184A, FAR2, FBLN1, FDX1, GABARAPL1, GADD45G, GATA3, GCM1, GDF15, GOLGA4, GOLGB1, GREM2, GRN, GSE1, GSTA3, H3-3B, HDAC5, HERPUD1, HEXIM1, HLA-E, HMGB3, HSD17B1, HSPA5, HSPB1, HSPB8, IDS, INSL4, KCNN4, KIAA0040, KMT2C, KRT23, LGALS16, LYPD3, MAFF, MAFK, MAN1A2, MAP1LC3A, MAP1LC3B, MGAT1, MLLT1, MOB4, MT-ATP6, MT-CO1, MT-CO2, MT-CO3, MT-CYB, MT-ND1, MT-ND2, MT-ND3, MT-ND4, MTSS1, MUC15, MYO10, NECTIN3, NECTIN4, NFE2L3, NFKBIA, NRBF2, NUCB2, NUFIP2, NUPR1, OVOL1, PAIP2, PAPOLA, PDCD4, PDE4DIP, PDLIM2, PEG3, PGF, PHLDA2, PIK3C2A, PIM3, PRKCZ, PRRC2C, RAB9A, RAI14, RAP1B, RASA1, RBM47, RBMS1, RHOBTB1, RPS6KA5, RRBP1, RYBP, S100P, SECISBP2L, SEMA6A, SERP1, SERPINE1, SGK1, SH3BP5, SIAH1, SIAH2, SIN3B, SLC13A4, SLC16A3, SLC19A1, SLC19A2, SLC1A2, SLC22A11, SLC26A2, SLC2A1, SLC38A9, SLC3A2, SLC40A1, SLC43A2, SLC49A4, SLC52A1, SPAG9, SPINT1, SQSTM1, ST3GAL4, SYNE2, TACC2, TAX1BP1, TBX3, TCAF1, TCF25, TFRC, TINCR, TMEM40, TOP1, TOX4, TUSC3, TUT7, UBE2B, UBE2H, UTRN, VAV3, WSB1, ZNF292, ZNF703

Column: 42003_2026_10460_MOESM4_ESM.xlsx-Supplementary_Data_12-Unnamed_8
Genes (198): ADI1, AHSA1, ANP32B, ANP32E, APLP2, ARF1, ARL6IP1, ARPC2, ARPC5, ATP5F1A, ATP5F1B, ATP5F1C, ATP5IF1, ATP5MC3, B2M, BIRC5, BSG, CACYBP, CALM2, CALM3, CALR, CCNA2, CCNB1, CCNB2, CCT4, CCT5, CD24, CDC20, CDKN3, CENPF, CHCHD2, CHPT1, CKS1B, CLIC1, CMTM6, CNBP, CNIH4, COX6A1, COX8A, COXFA4, CSRP2, CYC1, DEK, DTYMK, DYNLL1, EEF1D, EFEMP1, ENO1, ERH, FBLN1, FKBP4, GCSH, GGH, GSTO1, H2AZ1, H2AZ2, HADHA, HINT1, HMGA1, HMGB1, HMGB2, HMGN1, HMGN2, HMGN3, HMMR, HNRNPA1, HNRNPA2B1, HNRNPA3, HNRNPD, HNRNPDL, HNRNPH3, HNRNPK, HNRNPM, HNRNPR, HNRNPU, HSP90AA1, HSP90AB1, HSP90B1, HSPD1, HSPE1, ILF2, JPT1, JTB, KDELR2, KHDRBS1, LBR, LDHA, LMNB1, LSM3, LSM4, LSM5, LSM6, LY6E, MDH1, MEST, MORF4L2, MRFAP1, MRPL51, MT-ATP6, MT-CO1, MT-CO2, MT-CO3, MT-CYB, MT-ND1, MT-ND2, MT-ND4, MT2A, MZT2B, NAA38, NDUFB9, NUCKS1, NUCLEOLIN, OAZ1, OSTC, P4HB, PARK7, PDIA6, PEBP1, PEG10, PEG3, PERP, PGAM1, POLR2L, PPA1, PPIA, PPP1CA, PRDX2, PRELID1, PSMA2, PSMA4, PSMA5, PSMA6, PSMA7, PSMB1, PSMB6, PSME2, PTGES3, PTMA, PTMS, PTTG1, PYURF, RAD21, RAN, RANBP1, RBM3, RCN2, RHEB, RPA3, RPN2, RPS5, RPS9, RSL1D1, RTRAF, SDHD, SEC11A, SELENOF, SERBP1, SERPINF1, SET, SFPQ, SLC25A3, SLC39A1, SLIRP, SNRPB, SNRPD1, SNRPE, SNRPG, SOD1, SPINT2, SPTSSA, SRP9, SRSF2, SRSF9, SSNA1, STMN1, SYPL1, TAF7, TCP1, TECR, TK1, TMBIM6, TMED2, TMED9, TOMM6, TOP2A, TPI1, TRMT112, TROAP, TSPAN13, TUBA1B, TUBB, TUBB4B, TXNDC12, UQCRFS1, VDAC1, YBX1, YWHAH, YWHAQ

Column: 42003_2026_10460_MOESM4_ESM.xlsx-Supplementary_Data_12-Unnamed_9
Genes (195): ABCA7, ACAN, ACTB, ADAM12, ADAMTS1, ADM, AFAP1, AIF1L, ANXA2, ANXA4, AP3S1, APOC1, ARHGDIB, ARID3A, ASCL2, B2M, BRI3, BZW2, C12orf75, C1QTNF6, CA2, CALD1, CALR, CALU, CAPG, CAPN6, CAV1, CCNE1, CD55, CD63, CDK7, CDKN1C, CEBPB, CEBPD, CGA, CITED2, CLIC3, CLIC4, CLTB, CMTM3, COL27A1, COL4A1, COL4A2, COTL1, CSTB, CYBA, CYP11A1, DIO2, DOCK5, EBI3, EFHD2, EFNA1, ENG, EPAS1, ERBB2, ERO1A, EVA1B, FBLIM1, FLNB, FLT1, FN1, FNDC3B, FOS, FOSL2, FSTL3, FXYD5, GALNT1, GAPDH, GATA3, GCM1, GJA5, GLIPR1, GLRX, GPR146, GPX4, GRB2, HAPLN3, HLA-C, HLA-E, HLA-G, HSP90B1, HSPA2, HTRA4, IFI30, IFITM3, IGFBP3, IGSF8, IL1R1, IL1RAP, ISG15, ITGA5, ITGB1, ITM2B, JAK1, JPT1, KDELR2, KLF6, KRT19, KRT7, KRT8, KRTCAP2, LAIR2, LAPTM4A, LDHA, LGALS1, LHFPL6, LIMA1, LITAF, LMAN1, LRRC32, LRRFIP1, LY6E, LY6K, MAN1A2, MBD2, MBNL2, MFAP2, MFAP5, MFSD12, MIF, MMP2, MORF4L2, MT1F, MT1X, MXRA8, MYADM, MYCN, MYDGF, N4BP3, NLRP2, NOTUM, NPC2, NRIP1, OSTC, P4HA1, P4HB, PDIA4, PDIA5, PDIA6, PGF, PIM3, PKM, PLAC8, PLIN2, PLK2, PLOD1, PPIB, PPP1R14B, PROCR, PRSS8, PTPRF, PXDC1, QSOX1, RAB8B, RABAC1, RFK, RGS16, RHOBTB3, RPS27L, S100P, SDC4, SDCBP, SELENOM, SEMA4C, SH3BP5, SLC16A3, SLC2A3, SLC39A8, SLCO4A1, SOX4, SPARC, SRI, SSR4, SYDE1, SYT8, TAGLN2, TAP1, TCF7L2, TFPI, TGFB1, TIMP1, TLE5, TMED10, TMED2, TMED9, TMSB10, TNNI2, TPM1, TPM4, TUBB6, TYMP, VASP, VGLL3, WIPF1, XBP1

Column: 42003_2026_10460_MOESM4_ESM.xlsx-Supplementary_Data_12-Unnamed_10
Genes (197): ABHD5, ADHFE1, AKIRIN2, AKR1B1, ALAS1, ANXA1, ANXA4, ARG2, ARID5B, ARL4A, ATP6V0C, ATP6V0D1, ATP6V1E1, ATP6V1F, ATP6V1G1, BACE2, BPGM, BTG1, BTG3, BZW2, CALHM4, CCNDBP1, CDKN1C, CEBPA, CEBPB, CGA, CGB3, CHMP4B, CLIC3, CMAS, COQ10B, COX6C, CSTA, CYP11A1, CYP19A1, DAB2, DCTN6, DHRS9, DNAJB9, DPEP2NB, EDF1, EIF1, EIF4G2, EPB41L3, EPS8L1, ERVFRD-1, ERVW-1, EZR, FAR2, FAU, FDX1, FXYD3, GABARAP, GABARAPL1, GADD45G, GDF15, GREM2, GSTA3, GSTA4, H3-3B, HBP1, HDAC5, HEXIM1, HIGD1A, HMGB3, HMOX1, HOPX, HSD17B1, HSPB1, HSPB8, ID2, IGSF5, INSL4, ISG20, KIAA0040, KISS1, KMO, KRT23, KYNU, LGALS13, LGALS16, LYPD3, MAFF, MAOA, MAP1LC3A, MAP1LC3B, MLLT1, MOB4, MTHFS, MUC15, MVP, MYO10, NAGK, NDUFA6, NEURL1, NFYB, NRBF2, NUCB2, NUPR1, OAZ1, OTUB2, OVOL1, PAGE4, PAIP2, PAPOLA, PDCD4, PDLIM2, PGF, PHLDA2, PHOSPHO1, PHYHIPL, PIM3, PLIN2, PMAIP1, PRKCZ, PSMC4, RAB11A, RAB1A, RAB9A, RAP1B, RBM42, RNASEK, RNF11, RPL10, RPL10A, RPL12, RPL13A, RPL17, RPL18, RPL21, RPL23A, RPL24, RPL26, RPL27A, RPL30, RPL31, RPL32, RPL34, RPL39, RPL41, RPL7, RPLP1, RPLP2, RPS11, RPS12, RPS13, RPS14, RPS15A, RPS16, RPS18, RPS19, RPS20, RPS23, RPS24, RPS25, RPS27, RPS27A, RPS28, RPS29, RPS4X, S100A11, S100A9, S100P, SDC1, SECISBP2L, SEM1, SERF2, SERP1, SERPINB2, SGK1, SH3BP5, SIAH1, SIAH2, SKP1, SLC13A4, SLC40A1, SLC52A1, SQSTM1, ST3GAL4, TAX1BP1, TBPL1, TBX3, TINCR, TMEM40, TOP1, TOX4, TPT1, TRAPPC2B, UBA52, UBE2A, UBE2B, VCF1, VGLL1, XAGE3, YPEL5, ZFAND6, ZNF703

Column: 42003_2026_10460_MOESM4_ESM.xlsx-Supplementary_Data_12-Unnamed_11
Genes (192): AASS, ACTN4, ADAMTSL4, AGL, AKAP9, ALDH7A1, ANKRD11, ANLN, APLP2, APP, ARGLU1, ARID1B, ARID3A, ARL6IP1, ASPM, ATAD2, ATAD5, ATP1A1, ATRX, AURKB, BCAM, BRCA1, BRCA2, BSG, CALR, CANX, CCDC14, CCNL1, CD46, CDH1, CENPE, CENPF, CEP152, COL4A2, COLEC12, CRIM1, CSF3R, CTSC, CTSL, CTSV, DAG1, DDB1, DDX17, DDX3X, DDX46, DDX5, DIAPH3, DLG1, DNMT1, DPP4, DSC3, DSG2, DSP, DST, DYNC1H1, EGFR, EIF5B, EML4, ENPEP, EWSR1, FBLN1, FBN2, FSTL1, FUS, GANAB, GOLGA4, GPBP1, GRN, GTSE1, HELLS, HMGB2, HNRNPA2B1, HNRNPDL, HNRNPH1, HNRNPU, HP1BP3, HSP90B1, HSPA5, IGDCC3, ILF3, IQGAP1, ITGA6, ITGB1, ITIH5, JUN, KIF20B, KNL1, KPNA2, KTN1, LAMA5, LAMB1, LAMC1, LBR, LIMA1, LMNB2, LPP, LRP2, LUC7L3, MACF1, MARCHF6, MDM4, MIS18BP1, MKI67, MMP14, MMS22L, MSI2, MT-ATP6, MT-CO1, MT-CO2, MT-CO3, MT-CYB, MT-ND1, MT-ND2, MT-ND3, MT-ND4, MT-ND4L, MT-ND5, MT-ND6, MYH10, N4BP2L2, NASP, NCAPG, NF1, NFE2L3, NKTR, NRP2, NSD1, NSD2, NUP107, ORC6, P4HB, PCM1, PDIA3, PDIA4, PEG3, PHIP, PNISR, PNN, POLR2J3, PRC1, PRKCSH, PRKDC, PRP4K, PSAP, RAD21, RANBP17, RBM25, RBM39, RBM6, RERE, RIF1, RPN1, RRBP1, SEC62, SEMA6A, SF1, SFPQ, SIGLEC6, SMC1A, SMC4, SMCHD1, SON, SPINT2, SPTBN1, SRRM2, SRSF10, SRSF11, SRSF2, SRSF5, SRSF7, STT3B, SYNE2, TAF1D, TENM3, TIMP3, TLE4, TMBIM6, TMEM245, TMEM63A, TMPO, TOP2A, TPR, TRA2B, TUT4, VCL, VMP1, VWA1, WEE1, WLS, WSB1, ZNF518A, ZNF638

Column: 42003_2026_10460_MOESM4_ESM.xlsx-Supplementary_Data_12-Unnamed_12
Genes (199): ACTB, ACTG1, ANXA2, ANXA3, AP2S1, ARHGDIB, ARPC1A, ARPC2, ATP1B3, ATP5MC1, ATP5MC3, ATP5MK, ATP6V0B, AURKAIP1, BASP1, BAX, BRI3, C12orf75, C1QBP, CALM1, CAP1, CARHSP1, CBR1, CCND1, CCT2, CCT3, CCT4, CCT8, CD63, CD81, CD9, CD99, CDC20, CENPW, CFL1, CHCHD10, CHCHD2, CIAO2B, CLDN6, CLIC1, CLU, COL1A2, COPS9, COTL1, COX20, COX5A, CSTB, CYCS, DCUN1D5, DNAJC15, DSTN, DYNLL1, DYNLT1, EBNA1BP2, EEF1D, EIF1AX, EIF2S2, EIF4A1, EIF5, ENO1, EPCAM, FABP5, FKBP1A, FTH1, FTL, GNG10, GTF2A2, H2AZ1, HINT1, HMGB1, HSP90AB1, IL32, ISG15, JPT1, JUND, KPNA2, KRT18, KRT19, KRT8, LDHA, LGALS1, LSM2, LSM5, MDH2, MRPL20, MRPL51, MRPL52, MT1E, MYL6, NACA, NDUFC2, NEDD8, NME1, NME2, NOL7, NOP10, NPPB, NQO1, ODC1, PARK7, PCBP1, PCMT1, PDLIM1, PFDN2, PFKP, PFN1, PKM, POLR2H, POMP, PPP1R14B, PRDX1, PRDX4, PRELID1, PSMA2, PSMA7, PSMB3, PSMB5, PTGES3, PTGR1, PTMA, PTS, RAB5IF, RALBP1, RAN, RANBP1, RBM3, RGS10, RHOA, RPL22L1, RPL23, RPL24, RPL36AL, RPL5, RPL7A, RPS19BP1, RPS27L, RPS28, S100A10, S100A11, S100A13, S100A16, S100A6, SDCCAG8, SEC61B, SEC61G, SELENOW, SERBP1, SET, SF3B6, SFN, SH3BGRL3, SLC3A2, SLIRP, SNRPD1, SNRPE, SNU13, SNX2, SPCS1, SRM, SRP14, SSB, SSBP1, SSR3, SUB1, SUMO2, TAGLN, TAGLN2, TALDO1, TBCB, TKT, TMSB10, TMSB4X, TOMM20, TOMM5, TOMM6, TOMM7, TPM1, TPM2, TPM3, TUBA1B, TUBA1C, TUBB, TUBB2A, TUBB2B, TUBB3, TUBB4B, TUBB6, TXN, TXNDC17, UBE2E3, UBE2M, UBE2S, UPP1, UQCRH, VDAC2, VPS29, YBX3, YWHAZ, ZNF706

Column: 42003_2026_10460_MOESM4_ESM.xlsx-Supplementary_Data_14-Unnamed_4
Genes (188): AASS, ACAD11, ACADVL, ACP3, ACSS1, ADAMTSL4, ADGRG1, ADIRF, ADRB1, ANK3, ANKH, ARHGAP24, ARL6IP1, ARRDC3, ASPM, ASS1, BACC1, BCAM, BRD8, C21orf58, CASP4, CCDC18, CCDC80, CCNL1, CCR7, CDK1, CDK5RAP3, CDKN1C, CDO1, CENPC, CENPF, CEP295, CETN3, CKAP2, CKAP2L, CMYA5, CNOT6L, CNTNAP2, COL3A1, COMT, CSF3R, CSTA, CYP2J2, DLX5, DLX6, DNAJB4, DNAJC4, DOCK8, DUSP9, ECH1, ECHDC2, EFEMP1, EML4, EPN3, ETFB, EXTL2, EYA2, F5, FAM184A, FAM3B, FBF1, FBLN1, FBN1, FHIT, FOS, FOSB, FOXO4, FOXP1, FXYD3, GABRE, GAS1, GAS2L3, GBP1, GCNT4, GGH, GPX3, GSDMD, GSDME, HACL2, HBE1, HCLS1, HMGB2, HMGB3, HMMR, HNMT, HP1BP3, HSPA1B, HSPB8, HTRA1, ID1, ID2, IDH2, IFI6, IGDCC3, IGF2, ISM2, ISYNA1, ITGB5, ITGB6, ITPR2, JUN, KIF20A, KLHL42, KRT23, LGALS3BP, LGR5, LMO7, LRATD1, LRP5, MAP3K20, MAP7D2, MCRIP1, MCRIP2, MET, MGMT, MLLT1, MME, MMP14, MOV10, MPP1, MTCL2, MTR, MXD3, MYORG, NCOA2, NDUFA3, NFIA, NHLRC3, NRK, NRP1, NUSAP1, P3H2, PAGE4, PAK4, PBX1, PCDH11X, PDCD4, PDE4DIP, PEG3, PHLDA2, PHYHD1, PIF1, PNCK, PNRC1, PSME1, PSME2, PSRC1, RAB38, RGS2, RIMKLB, RPL31, RPS6KA5, RSRP1, SELENOP, SERPINB6, SERPINF1, SLC13A4, SLC22A11, SLC26A2, SLC27A2, SLC31A2, SLC40A1, SLC43A2, SMAGP, SMIM19, SMTN, STMN1, TCAF1, TMEM141, TMT1A, TOP2A, TRAPPC6A, TRIM56, TROAP, TSPAN13, UBALD2, UBE2C, UTRN, VAV3, VGLL3, VSIR, XAGE3, ZNF165, ZNF302, ZNF428, ZNF439, ZNF440, ZNF701

Column: 42003_2026_10460_MOESM4_ESM.xlsx-Supplementary_Data_15-Supplementary_Data_15_Differential_expression_between_sequential_timepoints_in_TSC_derivation
Genes (569): ABCA1, ABCB6, ABCG2, ACAD11, ACOT9, ACP3, ACSF2, ACSS1, ACTR6, ADAM8, ADAMTS1, ADAMTS19, ADD3, ADGRF4, ADGRG1, AGL, AGPAT2, AGPAT5, AHCYL2, AKAP12, AKR1B1, ALDH6A1, ALDH7A1, ANK3, ANKH, ANKRD37, APELA, AQP3, AREG, ARHGAP28, ARHGDIB, ARID1B, ARIH1, ARL15, ARL2BP, ARL4A, ARRDC3, ASS1, ATAD3B, ATF3, ATOX1, ATP11A, ATP13A2, ATP1B1, ATP2B4, ATP5MC2, ATP5MK, ATP6V0B, ATP6V1C2, BACC1, BAD, BASP1, BCAM, BCAT1, BEX3, BKGD, BMP7, BTG2, C12orf75, C14orf119, C19orf53, C1QBP, C1orf21, CAMK2N1, CAMTA1, CAT, CAV1, CCN1, CCNDBP1, CCNG1, CCNL1, CD24, CD63, CD9, CDC37, CDH5, CDK6, CDKL5, CDO1, CEBPB, CEMIP2, CEP85L, CGA, CHCHD10, CHD6, CIRBP, CKB, CKLF, CLDN23, CLDN6, CLK1, CLMP, CLTB, CLU, CMSS1, CMYA5, CNDP2, CNOT6L, CNTNAP2, COBL, COL14A1, COL1A2, COLEC12, COMT, CPT1A, CREBRF, CSF2RA, CSRNP1, CTNNB1, CTNND1, CUX1, CYBA, CYCS, CYFIP2, CYP1A1, CYP1B1, CYP2J2, DAPP1, DCBLD1, DDB1, DEGS1, DENND4C, DEPP1, DHCR7, DHRS7, DHRS9, DIAPH2, DLX5, DMD, DNAJB1, DNAJB4, DNMT1, DOCK8, DOCK9, DSP, DST, DUSP1, DUSP4, DUSP9, DYNLL2, EBNA1BP2, ECH1, ECHDC2, ECHS1, ECI1, ECM1, EEF1E1, EFEMP1, EGR1, EGR3, EIF2AK1, EIF2B2, EIF4A2, EIF4E, EIF4EBP1, EIF4G3, ELF5, EMC3, EML4, EPCAM, EPS8, EPS8L2, ERVH48-1, ETS2, ETV4, EXOSC4, EXTL2, F5, FABP5, FADS1, FAM107B, FAM120AOS, FAM184A, FAM3B, FBN1, FBN2, FCHSD2, FERMT1, FERMT2, FLOT2, FLT1, FMNL2, FMR1, FOS, FOSB, FOSL1, FOXN3, FRAS1, FRMD4B, FSCN1, FTL, FTSJ3, FURIN, FXYD5, G6PD, GAA, GABARAPL1, GAL, GALE, GALNT11, GATA2, GBP1, GCHFR, GCNT2, GHR, GIPC1, GLUD1, GMPPB, GNAS, GPAT3, GPATCH4, GPD1L, GPX3, GSDME, GSN, H1-0, H1-3, H2AZ1, H6PD, HACD1, HADHB, HERC3, HMOX1, HOMER1, HS6ST2, HSD3B1, HSPB1, HSPH1, HTATIP2, HTRA1, HUNK, ICE1, ID1, ID2, IDH1, IDH2, IDS, IER2, IFI30, IFI6, IFRD2, IGDCC3, IGF2, IGF2BP2, IL6ST, IMP4, INHA, INSIG1, IPMK, IRF6, IRS2, ISCU, ISM2, ISYNA1, ITGA2, ITGAV, ITGB1BP1, ITGB5, ITGB8, ITIH5, JUN, KANK1, KANK4, KIAA1217, KLF2, KLF4, KLF5, KLF6, KLHL24, KRT10, KRT18, KRT7, KRT8, LAD1, LAMA5, LAMB1, LAPTM4B, LARGE2, LATS2, LGALS1, LGR5, LMO7, LNX1, LRATD1, LRP1, LRP5, LRRC59, LY6E, LYPD3, M6PR, MAFF, MAGED1, MAGI1, MAP3K20, MAP7D2, MAP7D3, MBNL3, MBOAT7, MCOLN1, MEST, MET, MFAP2, MFSD12, MGAT4B, MGST1, MICAL3, MIDEAS, MIMS2, MLLT1, MORC4, MPP1, MPP7, MPV17, MRE11, MRPL41, MRPL47, MRPL52, MRPS12, MRTO4, MSI2, MT-CO3, MT-ND1, MT-ND2, MT-ND3, MT-ND6, MT1F, MT1X, MTR, MVB12B, MXD4, MYCL, MYH10, MYLIP, MYORG, N4BP2, NAALADL2, NAP1L1, NCBP3, NDUFAF4, NEURL1, NFKBIZ, NICOL1, NIPSNAP2, NME1, NOP10, NOP16, NPL, NQO1, NR4A1, NR4A2, NR4A3, NRP2, NUDT4, NUDT5, OLR1, OPTN, ORMDL2, OSR2, P3H2, PAGE4, PAK3, PARD3, PARP1, PARP8, PBDC1, PCMT1, PCMTD2, PDCD4, PDE4D, PDE4DIP, PDLIM7, PEG3, PFN2, PGAP1, PGF, PHF20, PHLDA1, PHYH, PISD, PLK2, PLS3, PMAIP1, PNP, PNRC1, POLR2H, PPIC, PPP1R12B, PPP1R14B, PPP1R15A, PPP1R15B, PPP1R3B, PRKX, PRMT5, PROCR, PRSS12, PSG1, PSG2, PSG4, PSG6, PSME3, PSMG3, PTGES, PTGR1, PTPN14, PTTG1IP, PYGL, QSOX1, RAB25, RAB3B, RAB5IF, RABAC1, RALB, RAP1GAP, RASGEF1B, RASSF6, RBPMS, RDH11, RERE, RESF1, RETREG1, RGS10, RGS2, RHOB, RHOD, RHOF, RIMKLB, RMI2, RNASEH2C, RND3, RNF19B, RNF43, RRS1, RTL8B, RXYLT1, S100A13, S100A14, S100A16, S100A9, SAMD1, SAR1B, SAT1, SCNM1, SCP2, SDC1, SDF2L1, SEC11C, SEC61G, SELENOP, SELENOW, SEMA6A, SEMA6D, SERPINB1, SERPINB7, SERPINB9, SERPINF1, SERTAD1, SFN, SH3BGRL3, SH3YL1, SHANK2, SHISA4, SIGLEC6, SIRAL2, SKP2, SLC13A3, SLC16A3, SLC16A4, SLC19A2, SLC25A25, SLC25A39, SLC27A2, SLC29A1, SLC35D1, SLC35F2, SLC39A6, SLC6A4, SLC6A6, SLC7A5, SMAGP, SMARCA2, SMIM12, SMIM19, SMPDL3A, SMYD2, SQLE, SQSTM1, SRXN1, SSBP3, SSPN, SSR3, STK26, STRA6, STX3, SYNE2, SYVN1, TAF4B, TARBP1, TARS1, TBC1D9, TBL1X, TFDP2, TFPI2, TIGAR, TIMM17A, TIPARP, TLE4, TMEM147, TMEM150C, TMEM168, TMEM263, TMSB4X, TNFAIP8, TNFRSF10A, TNFRSF12A, TNFRSF1B, TNFRSF21, TOMM34, TOMM5, TOP2B, TP63, TPD52L1, TPM2, TPST2, TRA2A, TRAPPC6A, TRIP10, TRMT6, TSPAN13, TSPAN15, TUBA1B, TUBA1C, TUBB, TUBB3, TUBB6, TUBG1, TUSC2, TXNRD1, UBAC1, UBE2E3, UBE2M, UBE2T, UBE4B, UCK2, UPK1B, UPP1, USP25, USP43, UTRN, UVRAG, VAT1, VCL, VGF, VGLL4, VPS36, WEE1, WLS, WNT5A, WWC3, YAP1, YPEL5, ZBTB10, ZDHHC17, ZFAND5, ZFP36, ZFX, ZNF440, ZNF451, ZNF850, ZNRF3

Column: 42003_2026_10460_MOESM4_ESM.xlsx-Supplementary_Data_15-Unnamed_7
Genes (217): ACAT1, ACP5, ACTG2, ADAM15, AKR1B15, AKR7A2, ALDH7A1, ALPP, ANK3, ANPEP, ANXA1, ANXA6, AP1M2, APP, AREG, ARG2, ARRB1, ASAH1, ATF7IP2, ATP5IF1, ATP5MC2, ATP6AP1, ATP6V1C2, BCAT2, BIN2, CALD1, CALML4, CAPN6, CASP4, CAST, CASTOR1, CBR1, CCNA2, CCNE1, CCNE2, CD276, CD47, CD68, CD99, CDC25A, CDC45, CDK1, CENPU, CERCAM, CLDN16, CLSTN3, CLU, COL4A2, COMMD6, CPVL, CRTAP, CST3, CTSB, CTSH, CTSZ, CUTA, CYB5R3, CYBA, CYP1A1, CYP1A2, CYP1B1, DDIAS, DHFR, DHRS7, DUSP9, DYNC1H1, EEF2, EFEMP1, ENDOD1, ERP29, ESCO2, EVA1B, EXO1, EXTL2, FABP7, FADS2, FAM25A, FBLN1, FBXO5, FUCA2, GAL, GLDC, GM2A, GMPPB, GMPR, GOLGB1, GRN, GSN, GSTK1, H1-4, H1-5, H3C2, H3C8, HMGCS1, HMOX1, HPDL, HSP90AA1, HSPG2, IDH1, IFI6, IL18, IL1R2, IL6R, INAFM1, IRAG1, ITIH5, ITM2C, KISS1, KRT14, KRT17, KTN1, LAMA5, LAMB1, LAMC1, LAMTOR4, LARGE2, LCP1, LDAF1, LGALS1, LGALS3BP, LITAF, LTA4H, LY6E, LY6K, MAGED1, MAGED2, MAN2A1, MARCKS, MIMS2, MMP14, MMP15, MPST, MSMO1, MT-ND3, MTHFD1L, MXD4, NCAPH, NENF, NIPSNAP1, NPC2, NSG1, OPTN, OS9, OSBPL1A, PALMD, PARP14, PDGFRL, PDIA5, PDLIM1, PEBP1, PHYH, PIGW, PIP4K2A, PLAU, PLD3, PNRC1, POLR1D, PON2, PPIC, PRDX2, PROCR, PRXL2A, PSAP, PSAT1, PSG2, PTK7, PTN, PYCARD, QPRT, RAB3B, RAB4A, RAD54L, RBM24, RBP4, RCN1, RGS10, RNASE7, RRAD, RRM2, RTL8C, SCD, SCPEP1, SERPINB2, SFXN5, SH3GLB1, SKA3, SLC16A2, SLC1A2, SLC25A1, SLC7A11, SLC7A5, SLC7A8, SOX4, SPARC, SPINT1, SPRR3, SREBF2, SRXN1, SYNGR1, TAGLN, TCEAL4, TCF7L1, TET1, TFDP2, TFPI2, TGM2, TM7SF3, TMEM256, TOMM7, TRMT61A, TSPAN15, TSTD1, TXNRD1, UBE2E3, VAT1, VEGFA, VPS13C

Column: 42003_2026_10460_MOESM4_ESM.xlsx-Supplementary_Data_15-Unnamed_14
Genes (45): ADGRL2, ADGRL3, ANKH, APOE, CCN1, CD69, CITED4, COL14A1, COL5A2, CPA4, DBNDD2, F5, FAM3B, FGF2, GALNT18, HES4, HIPK2, IL32, IL6, INA, KCNK1, LIPH, LY6G6C, NPPB, NUAK2, ODC1, PATJ, PLAUR, PRELID2, PROS1, PRSS23, PTPN13, RARRES1, SERPINE2, SLC16A12, SLC26A2, SLC27A2, SMIM5, SOCS3, SPARC, STEAP3, TUBB2A, TUBB2B, WNT11, WNT6

Column: 42003_2026_10460_MOESM4_ESM.xlsx-Supplementary_Data_16-Supplementary_Data_16_Genes_significantly_correlated_with_TSC_derivation_pseudotime
Genes (144): ABCG2, ACOT9, AKAP12, ANXA5, ARHGDIB, ATOX1, ATP1B1, ATP5MJ, ATP5MK, ATP6AP1, ATP6V0B, B2M, BASP1, C12orf75, CALU, CAPN2, CARHSP1, CD63, CD9, CD99, CDC37, CDH5, CHCHD10, CKB, CLDN6, CLDN7, CLU, CNN2, COL1A2, COMT, COTL1, CSTB, CTSB, CTSH, CYBA, DHRS7, DNAJC15, DUSP9, EIF4EBP1, EPCAM, EVA1B, FABP5, FADS1, FADS2, FKBP1A, FTL, FUCA2, FURIN, GATA2, GIPC1, GNAS, GSN, HNRNPA1, HNRNPA2B1, HSD3B1, HSP90B1, HSPB1, HSPD1, IFI30, INSIG1, ITGB1BP1, JPT1, JUN, KRT18, KRT8, LAMP1, LAPTM4A, LAPTM4B, LGALS1, LYPD3, MBNL3, MFAP5, MGAT4B, MSMO1, MT-CO2, MT-CO3, MT-CYB, MT-ND2, MT-ND3, MTDH, MYDGF, NDUFB1, NOP10, NPC2, NQO1, NUCB2, PAGE4, PARP1, PDIA6, PEG3, PFKP, PGF, PLS1, PLS3, PNP, PRKAA2, PROCR, PRXL2A, PSG2, PSG6, QSOX1, RAB25, RABAC1, RDH11, RNASEK, RPL27A, RPL3, RPS4X, S100A16, SCD, SDCCAG8, SDF2L1, SEC61G, SEC62, SELENOW, SFN, SH3BGRL3, SLC16A3, SLC27A2, SLC39A8, SLC7A8, SMAGP, SPCS3, SQLE, SSR3, SSR4, TACSTD2, TFPI, TFPI2, TMBIM6, TMCO1, TMED10, TMED9, TMEM50A, TMSB4X, TPM1, TPT1, TRIP10, TSPAN15, TUBB3, UBE2E3, UPK1B, UPP1, XAGE3

Column: 42003_2026_10460_MOESM4_ESM.xlsx-Supplementary_Data_17-Supplementary_Data_17_Transcription_factors_significantly_correlated_with_TSC_derivation_pseudotime
Genes (31): ARID3A, BMAL2, CAMTA1, DLX5, DNMT1, ELF3, ELK3, FOS, FOSB, FOSL1, GATA2, GATA3, GLMP, HES1, HES4, HIF1A, HMG20B, JUN, PCGF2, PEG3, PHF19, SOX13, SOX15, STAT1, TCF7L1, TET1, XBP1, ZNF292, ZNF580, ZNF706, ZNF827

Column: 42003_2026_10460_MOESM4_ESM.xlsx-Supplementary_Data_20-Unnamed_1
Genes (8): CYP19A1, EGFR, HLA-G, ITGA1, ITGA2, ITGA5, ITGA6, SDC1
